Gene lists read by software from the paper's tables and supplementary files (Rummagene). Names were converted to human gene symbols, whatever the organism studied; row order is not kept.

Genes (1294): CEP126, ELANE, GTSE1, PSMA3, SYK, CALML3, TAGLN2, ATP6V0C, VANGL2, PLCG2, ATF3, RPL24, ANGPTL8, C11orf97, NAA15, B9D1, TMEM40, CLDN3, KRT1, SPARC, PCDHB13, ATP2A1, MVD, CAPNS1, TEAD1, ASPN, FAXC, CXCL10, PECAM1, MAT1A, STMN2, DUSP2, PSAT1, HOXD10, ANXA10, ARHGEF16, SLC22A8, LUM, TOX, CYP4F22, EDNRA, KDF1, CCR9, GIMAP1, OVOL1, HEMGN, C8B, CYP2C19, DCT, PRRX1, ASNS, KRT35, EMILIN1, HAS2, MTHFD1L, ETV5, BEX1, CFAP206, LDHA, TNNT3, CAVIN3, SERPINB2, RPS2, HOXA5, LY86, SLC18A2, ATP5MF, NR4A1, SCG2, RPS8, LIPE, MUC15, GAR1, SFN, KCNV2, CTRC, SDHA, LPAR1, SMTNL2, HOOK1, CEBPB, LRRC39, SPRED1, CTLA4, GATA1, CLCNKB, ABRA, GOT1, PNLIPRP2, GPSM3, PPP1R14A, FKBP2, CCDC81, PARP12, CCT6A, GPR65, AMOTL2, CD226, PRSS23, REG3G, EPS8L3, MYH8, KRT85, FCGR2B, ACAP1, MYOM3, LAMB1, ICAM1, KRTAP4-7, GPR174, ZMYND12, MAP7, CCL20, MMP2, GALNTL5, SAMD9L, ARPC1B, PCDH12, NDUFB3, POU2AF1, RAB3C, H3C3, KCNA3, ARMCX3, GNAT1, RACK1, CD93, CKMT2, HOXB9, RAB17, S1PR4, AEBP1, PCDHB12, SLC6A9, RPS25, CNP, SACK1H, FDPS, IL10, PPIB, ARHGAP30, PTGFRN, HNRNPM, NID1, DOK2, HERC6, ACSL3, CSRP3, GFI1B, HSPA12B, TGM1, KRTAP4-11, TNIP2, ANXA2, MYL3, PARD6B, SSR1, CCN4, SEPTIN6, MYO1A, ACO2, PRSS1, NFKBIA, HEXB, DDX1, IFI44L, TSNAXIP1, IRF4, MB, CANX, TKT, BCL11B, CXCR4, RASGRP1, AFAP1L1, SCGB3A2, HOXD11, PLVAP, KLHL6, SEC23B, TMPRSS11E, CFAP52, EIF3H, PPP1R15A, RGS9BP, KLK6, KRTAP4-6, PCDHB15, HSD3B2, HOXA10, RND1, DNAI1, PRSS8, ATP5PF, RPL13A, LSS, ATP6AP1, TRIM15, BCL3, CDCA3, EMP1, HLA-G, KRTAP2-3, SAA4, TRAT1, CAVIN1, NDUFA10, NDUFC1, GMFG, HSPH1, FERMT2, GPI, AQP2, HAO1, USP43, XIRP1, MPO, SPRY4, COLEC12, CGN, AKAP4, LTBP2, BEX4, CARS1, OLIG1, PPARG, PNLIP, ADAMTS12, KCNJ8, CCL7, MYL2, FIS1, NDUFV2, RBMS3, MYH4, AP1M2, ADAM12, CTSW, TXK, LTF, SLC7A1, GIMAP8, EPCAM, F11R, RPL34, KANK3, VCAN, DUSP4, TMC4, PADI4, SC5D, GIMAP5, PRM2, PLA2G1B, PLIN4, DRC2, EPX, ACVR1C, PGK2, SLC45A2, FHDC1, FANCA, CTRL, ACTN3, CLDN4, SEPTIN1, PCK2, CAPZA3, GPR143, APOBR, CD8B, OASL, HMGCS1, CASP7, IARS1, ITGA2B, LIF, P3H3, TNFAIP2, SELENOM, HSP90AA1, HSP90B1, NDUFA2, ITK, AMPD1, C8A, ANTXR1, FABP3, TNFAIP3, UQCRFS1, LAD1, ESAM, HOXA7, RBP2, BPGM, BEX3, SFTPD, ABCA13, HJV, FADS1, MEX3A, DNAI3, TMEM207, LTB, MS4A6A, SCG3, LYL1, BTG2, DDX60, MYOCD, PGCKA1, GPA33, SLC7A5, CELA3B, LTBP1, NFKBID, SGK1, COX17, BICDL2, MLF2, EGFL7, KRT71, HOXB2, RPL22L1, NRAP, SQLE, KLF2, PTPRB, SLA2, KLKB1, GPR37, CRP, RASIP1, APOA5, KRT77, OPALIN, PTGS2, MYOT, HLA-DOB, HM13, DHCR7, UQCR11, PCDHB16, ANK1, TSC22D3, ACVRL1, RSPH1, HSPD1, FCER2, KLRD1, SELE, TMEM47, FTCD, KCNJ1, STK33, PGM5, ATP4A, CCR2, ARHGAP25, MAG, CD8A, TNF, GADD45G, DIAPH3, AGR2, LRRC66, CCNL1, GJA4, PDIA6, KLF4, TALDO1, RPN2, ABCB11, MS4A3, KCNMB1, FABP4, UBA7, ADGRF5, ACAT1, SHE, GPX8, RHAG, CFAP43, MTFR2, MIMS2, IFIT1, CAPNS2, KRT6A, RPL3, PARVA, CALHM6, CD247, MYH3, DNTT, TCEAL9, HOXA11, ARHGAP4, CNN1, HAAO, PKMYT1, GUCY2C, DDIT4, GHRL, EBP, SFTPC, RD3, TP63, NFE2, ARID5A, TRIM14, RBM3, LRGUK, APOC4, CPN2, SERPING1, H3C11, CUZD1, GNG11, MS4A7, SEC61B, LGI3, PSMB10, HOXD1, PIF1, USP18, HOXD4, CMPK2, TPI1, PMP22, PGAM1, CFAP300, HMBS, IMPG1, CD36, CIDEA, GPR87, UQCRC1, CIITA, CAMP, LCP1, ARHGEF6, GIMAP6, MIOX, TRPV2, MXRA8, ERMN, LPO, CCT7, RPS6, RPL19, CXCR6, CPB2, DPYSL5, CCL22, KIF26A, TOP2A, AREG, DOK3, HOXD3, HRG, TNFRSF4, KLK12, DUSP6, RPN1, CD22, ACTA1, MYO1G, SLIT2, TYRP1, C1S, ARC, ZBP1, HNRNPU, XCL1, EEF2, EDEM2, FKBP10, PTTG1, PCDHB5, DHCR24, ZMYND10, CPA3, SAMSN1, SLC13A3, CD53, CCT2, MYPN, IL2RA, KRTCAP3, MEIG1, PSMA5, CD69, THOC2, PRG2, MYBPC1, CCT5, APOA2, RAG2, PMEL, IQGAP3, ERG28, LMOD3, SLA, CD34, IL2RG, TGFB3, TWIST1, PDE6C, NOP56, NOTCH4, PALD1, XK, KLK8, TSPO2, ERBB3, SYT4, TECRL, SHANK3, C3, CFAP53, TULP1, MLPH, TIPARP, KRTAP2-1, SH2D2A, FZD4, LRRC2, STAB1, CRELD2, KRT5, CTSS, HOXA1, VWF, GPR84, SULT2B1, TRIB1, COL1A1, H3C8, SSR2, HOXA3, NDUFS1, SLC22A6, PPY, CSPG4, CDH1, CDHR2, CRB3, GADD45A, PSTPIP1, GRHL3, HSPA5, FDFT1, NDUFB8, SOX7, P4HA2, TMCC2, DTX1, DES, CX3CR1, RSAD2, DISP2, GRB7, KEL, CRX, RBP3, RPS15A, COX6A2, RPL4, SCGB1A1, CA2, PGLYRP1, HOXA2, HAUS8, KRT18, PSMA1, MYH11, ALOX5AP, MKI67, KRTAP19-1, RPL36A, KLHL41, CIMIP4, BPIFB1, NAPA, SMR3A, LDLR, ARMCX6, ILDR1, CALCRL, CLEC1A, CYBB, BPIFA1, CHGB, FOSB, PHF21B, FLG, CLDN5, ART4, TRPM1, SBSN, HSD17B7, POLR2I, SYNPO2L, RIGI, SOX18, KLK7, ARMCX2, IER2, PTK7, BEX2, UBXN10, THBS2, IRF7, COL5A3, NRL, PER1, CA6, TNNI2, SMYD1, IFT56, SYCN, GYPC, CXCL3, COL5A1, NFKB2, ETV1, ESRP2, NDUFB11, CD74, ITIH2, CD40, GIMAP4, ATP5PB, IGFBP1, ICAM4, SLC34A1, HOOK2, FAM107A, TEKT2, IL1R2, AACS, MYO5B, RBMS1, CFAP126, DSG2, FGD5, RPL6, HOXA4, C5AR1, TNFSF10, IFT22, PDLIM5, RTP4, FCRL1, SERPINA7, GNGT1, CLCA1, CYP21A2, AOC1, PGD, MYOZ2, DNAJA1, HNRNPD, GP9, HBZ, SPRY2, KRT17, ADCY4, HPX, H1-2, TTC29, ERAP1, NDUFA13, TRIB3, IL1A, H2BC12, TRIM25, ANKRD33, RGS1, KRT16, H2AC25, INA, SOX11, ANXA13, MORN2, SCGB3A1, FLRT2, CSTB, SCEL, NDUFA3, HLA-B, ZFP36, RHD, RRP1B, GIMAP7, KRT31, G6PD, IL23A, RPS19, PCDHB14, PDIA3, GNB3, CFAP97D1, LCP2, SPINT1, CAV1, GP6, PIM1, CLIC1, MYBPC2, CIDEC, PCDHB11, GNAZ, CBLC, SLC34A2, MYO1B, TAPBPL, LARGE2, CDH17, OMG, ANKRD1, GPRC5D, DKC1, SESN2, HOGA1, RPSA, HP, PRTN3, GADD45B, PRR15L, GZMH, LRG1, UMOD, GFI1, ECSCR, GEM, HOXB4, OAS3, F2, CALML5, KRT25, THRSP, CXCL9, COX6A1, IGFBP7, ACAT2, TRAF1, TARS1, CSRNP1, ACACA, JCHAIN, PIH1D2, MAP4K1, SCD, FECH, ITGA1, DNAJB1, TAGLN3, MOBP, PILRA, TPP1, APOH, OCA2, EPB41L5, CLDN7, IFIH1, H3C1, HIGD1B, CAMSAP3, ITGB3, RYR1, CAPN2, NFKBIZ, CPA2, TRIM10, CXCR2, NUDC, EEF1G, GP1BA, ATP5F1A, TEKT1, GAP43, GKN2, HOXB6, KLK10, FAM216B, PSME2, BST1, GRHL1, TMPRSS2, PIERCE1, CLEC4E, CPB1, VPREB1, RASL12, THBS1, ANGPT2, YAP1, PSMA6, SREBF2, KLF1, APOC3, BLK, CTHRC1, IFIT2, SCARF1, RPS26, CHAC1, TEK, GMPPB, PDE6H, HNRNPA2B1, ALDOA, MAP3K8, CDKN1A, KLF10, DNAJB11, OLFML2B, MUC13, OSCP1, FLT1, NFKB1, PPIC, SSR4, PNLIPRP1, IRF8, NHSL3, RPL27A, LGALS3BP, SKAP1, KDELR2, LCK, COL6A2, COL3A1, COL17A1, GJC1, PPIG, H3C2, TNNC2, MMRN1, CD79A, ITIH3, CD177, PDE6A, EPB42, RPL37A, RIPK4, TBC1D10C, SERPINH1, DGAT2, HBE1, KHDRBS1, CFAP91, HOXD8, ARMC3, RP1, APLNR, S100B, TYR, CXCL6, MYCT1, ZNFX1, ACKR3, TAP1, PBK, CABP5, MEIS1, HEXA, NSDHL, NDUFB5, EIF3E, OVOL2, TTN, SELPLG, LLGL2, SELP, CLDN18, PDC, DUSP1, GCKR, IRF1, IL1B, TMEM213, CHGA, TRIM5, RHOB, FAT1, SLC14A1, SACK1F, CLEC1B, YARS1, RAG1, CELA2A, SH3BGR, BLNK, CREB3L3, CAVIN4, YPEL4, TCEAL8, BIRC3, FAM229B, ANXA1, TNNI1, PTGER4, HOXB3, PCDHB3, PYGM, LGALS4, TCAP, MYL1, PLS3, BAIAP2L1, TNFRSF9, TGM3, AIF1, CYP11B1, COL6A3, HMGCR, NIBAN3, RPS9, AICDA, TNS4, P3H1, KRTAP2-4, JUN, MYH1, CRTAM, UQCR10, PDIA4, PSMC5, TJP1, CDC6, ENTPD1, EGR2, SPRR3, ELAPOR1, TTR, TMEM140, LUC7L3, LTA, P2RY12, APOBEC2, EDN1, ICAM2, SFPQ, SLAMF6, GJB3, REEP4, FOS, DOCK8, RPL27, ALOX12, TDRD7, SULF1, SLC4A1, FASLG, TNFRSF17, CFAP69, STAR, FN1, ITIH1, MRPL51, ACTC1, COX5A, ROMO1, TNP1, SERPINB7, ESF1, HOXC4, MYOF, PCDH18, SAG, SDC2, CTSG, KLHL40, MDH2, CSF3, SDF2L1, UQCRC2, PGC, H2BC11, CXCR5, GLRX5, SAXO2, SLC35B1, PAQR9, GPD1, KIRREL1, OSM, JUNB, H3C7, TMPRSS11D, IL18RAP, GP5, C16orf54, NRGN, COL15A1, PLK3, MUC1, MIF, KRT2, IDI1, GP2, KRTAP17-1, ST14, IL40, NTSR2, NLRC3, FOSL2, MS4A2, MICOS10, CACNG1, MYL11, RPL18, TNNT1, SH3BGRL3, SLC38A3, ANXA5, MSMO1, ALOX12B, SMIM5, CLPS, IFITM3, KRTAP3-1, S100A10, NOLC1, KRTAP4-3, CRMP1, ELF3, CCL1, P3H4, GRHL2, GLB1, NEB, RPL10, RARRES2, KRT14, TCHH, MTHFD2, PYCR1, SH2D1A, PPBP, CPA1, RPS10, VSIR, RBM20, ARHGDIB, KRT33A, NOS3, TIE1, FGB, MRAP, RPTN, IGFBPL1, CACYBP, STARD4, REG1B, PTPN22, MYH7, PODXL, H2BC5, SLC1A4, IAPP, CD72, H1-4, ATP4B, NME5, KRT33B, RCVRN, LCN2, CAPSL, CIMAP3, RSPH4A, MASP2, KRTAP3-3, DPYSL3, CD84, MCM10, NFIL3, MOG, TMEM72, ADAR, KDR, PIM3, CYYR1, UBASH3A, MYDGF, STT3A, DTX3L, ARMCX1, PDIA5, CD28, OLFM4, FGA, ADAMTS5, PGAM2, MYOM2, CACNA1S, CFAP45, MCOLN1, LAMB2, RPS21, NPHP1, LMOD2, SLC7A13, SRSF3, PDE6G, GREM1, PRR18, TLR3, SLC39A12, AQP7, CMA1, SERPINA10, GZMK, OLIG2, CFH, RPS4X, GFAP, BPIFA2, ODAD4, AARS1, KRT20, SLC25A37, CTSA, TRIM21, MANF, SREBF1, MARVELD3, HADH, HAGH, CAMK4, RUVBL1, CYTIP, PHLDA1, CDX1, RGS13, CAVIN2, TPSB2, ARRB2, LMOD1, IL15, ADIPOQ, CD79B, INPP5D, LIAT1, HOXB5, GKN1, KRT27, PSMB9, HPD, S100A11, C9, ATP5F1C, RAPSN, CD160, DHX58, LDB2, SUCLG1, BST2, SEC14L5, KRT10, RPLP0, OSTC, CERCAM, CFAP299, CCT3, ELMO3, IFI35, TMOD4, KLRG1, RCN3, HLA-DRB1, MPZL3, LPL, COL4A2, ANGPTL3, CHP2, CTRB2, COL6A1, EIF2AK2, MLANA, ATP6V0D1, GSDMD, RPLP1, TUBB1, DCN, NFKBIE, SNCA, CA1, KLRK1, FASN, EHD2, CLCA2, SEC24D, ENG, MMRN2, RPS27, LGALS3, TCP1, EPB41L4B, HLA-DMB, PPP1R36, GBP4, EEF1B2, RAD54B, NANS, CYP1A2, CD248, IL20RB, CAPG, IFI44, PLP2, KRT34, RAMP2, CYP51A1, PABPC1, SPACA7, RDH11, CD5, TWIST2, KDELR3, ATP5F1B, ZC3H12A, ACTG2, MAFF, ROBO4, PCDHB7, C1R, RPL7, RPL23, AMBP, KRT32, MBP, CCT8, SERPINI2, SLC5A12, INSIG1, PRG3, ACSL5, F11, CXCL11, SERPINC1, ISG20, SPTA1, RPL32, NDUFA9, BHLHE40, EOMES, ERG, SPTB, TREML1, ASB2, SPDEF, PKM, NMI, IRAG1, MACROH2A2, BLVRB, CR2, ALAS2, TNIP1, IQUB, RELB, C1orf210, SLC2A6, RPS29, MYBPH, CTSB, RIPK2, GPC6, GRAP2, RHCE, HYOU1, EGR1, SFTPB, KLF6, HMGB4, LGALS1, GMIP, FCER1A, TJP3, PHGDH, CCT4, TXLNB, MMP10, MZB1, PTPN6, ETFDH, LAMC1, CD6, FPR1, CCAR1, DDIT3
Column: pone.0132039.s003.xlsx-Sheet1-Symbol
Caption: terms as the representative GO term. The genes in each module are shown in **S1 Table**  The list of genes in detected clusters when SCS = 4.(XLSX)  Click here for additional data file

Genes (1788): PIH1D2, SYNPO2L, CNN1, TGFBR2, CCT6A, CALCOCO1, GADD45G, TH, SPTB, ECE2, GPR17, PCDH12, PTPN22, HNRNPA2B1, ABCC6, MKKS, FHDC1, PDE6C, MCOLN1, PNLIPRP1, SDHD, LTB, GP6, GCKR, SSR4, PDIA3, KLK6, CD5L, LMOD3, FGB, HOGA1, AOC3, CIART, CLCA2, TWIST1, HSDL2, ACO2, SERPINB2, TSC22D3, KRT14, MDH2, CTRC, AHSA1, RPL36A, FOSB, CFAP126, GADD45B, NME5, ATP4B, HRG, CANX, TPSAB1, SPACA7, CCL1, SERPINC1, S1PR4, NFKBIZ, KRTCAP2, KRT27, ALAS2, GYPC, SLC45A2, CCL19, ITIH1, PAQR9, RPL22L1, SLA2, SLC22A8, NEFH, PKMYT1, CD84, H1-4, TMEM47, TEK, KRT2, GP2, OSCP1, RPL34, PLVAP, CAPZA3, KDELR2, CXCL11, RAG1, CR2, TEF, ARPC2, P3H4, CFAP43, DHX9, MPO, IL9, PRG3, KRT6A, CAMSAP3, RUNDC3A, DDIT4, CCR1, TCIRG1, TRIM10, GIMAP1, UAP1L1, LAMB2, RPL3, PHOX2A, FCGR2B, SHMT2, IL5, ERMN, ZFHX4, FGR, EIF2AK2, HOOK2, GATA2, HLA-DOA, BBS5, ARHGAP4, EMP1, PKM, SULF1, CAPNS2, CAV1, SPIC, KEL, ARPC1B, RACK1, TMEM207, SERPING1, CXCR5, KRTAP4-6, NFKBIE, CFAP52, RCL1, LIAT1, CEBPB, SSR1, BPIFA1, DERL3, SEPTIN6, GFI1B, SEC24D, VSIG1, LUC7L3, ADGRF5, FGD2, RASL12, NIBAN3, GP9, KRT25, KRT32, TMC4, RHOB, HEPACAM2, MAT1A, DDOST, RP1, FLRT2, LPO, ILK, H3C2, CSF2RA, SPTA1, HOXD9, CD226, PKP3, MYO1G, CTSA, RRP1B, KLF2, TGM1, ARMCX3, IL20RB, MYOM3, HEXB, AGXT, RASGRP1, ALOX12, H1-2, USP18, SSR3, ANK1, ETFA, F11, RAD54B, BLVRB, FLT1, CIDEC, FCRL1, MEIS1, HOXA1, HLA-DRB1, SHE, SRSF3, TNFSF8, IL10, EMP3, PWP2, PPARG, ESRP2, ATP6AP1, EBP, LPAR1, PREB, TARDBP, RPS6KA1, RPLP1, ENG, C1QA, IMPDH2, SLC7A5, NFKBID, GDF3, CFAP299, PMP22, ISG20, KDELR3, DUSP1, MYO5B, BEX4, NEFM, ERG28, HMBS, ARHGEF15, BYSL, EEF2, C11orf97, COL6A2, ASB2, LAMA3, IL2, SELE, AREG, GPR37, COL4A2, MYL2, TRPC6, CTSG, UROD, HNRNPD, MYOZ2, STK33, ESCO2, SERPINE1, RNF19B, HNRNPA3, CRELD2, CACNA1S, RPL27A, LCP2, MASP2, ANKRD1, RPL18, PCDHB14, PIK3IP1, CCL20, PGD, LLGL2, LRG1, PLIN4, LCP1, OCA2, MTHFD2, KLK7, TRIB1, SLAMF6, DBP, NPHP1, CYP11B1, DNTT, TMPRSS4, CREB3L3, BCL3, KLK10, AGER, USP5, PPRC1, DPYSL5, TTN, DCN, USP43, MYOCD, ARHGAP30, GPC6, EPS8L3, MYL3, NEB, GKN2, VANGL2, LRRC39, CIDEA, ELAPOR1, EEF1G, UQCRFS1, RGS2, SYN2, SSB, RAPSN, ATG9A, LMOD2, HMGB4, H3C3, KRT33B, DYNC2LI1, CACNB3, DNAJB11, TJP1, ST8SIA4, CD34, ERBB3, DNAJB1, TMEM213, PHLDB2, MYT1L, KRTAP2-3, PSMA5, BTG2, MMRN1, LUM, THBS1, TSPAN18, ELMO3, SERPINA7, CLEC1B, PSMC4, TCEAL9, OVOL2, LTBP2, RPS19, IGFBP1, NRGN, RARRES2, CCL7, HSP90AB1, GKN1, SCGB1A1, HAUS8, THRSP, IRF7, PSMA3, SCGB3A2, MYO1A, RAB3C, PTPRN2, LYPD5, POLR2I, TXNIP, CCT7, WBP2, UBAC1, SOX11, AP3B2, IDI1, LDLR, NEDD8, CTLA4, TEKT2, MORN2, TNNT1, SCD, EDN1, ID2, LIMS2, NRSN1, SLC2A6, GNL2, CMPK2, LYN, CA2, OLFML2B, TRIM25, P4HA2, THOC2, CRX, PPP4C, DNAJC9, ABI3BP, MS4A2, RPS4X, LIPE, RIIAD1, ANXA6, RPL32, RPS29, NOS3, FECH, FAM117A, IFT22, SAG, HOXC5, P3H3, HBZ, ATP2C2, NDUFC1, CSTB, BICDL2, KRTAP4-7, NLRC3, FXYD5, ATP2A1, CLDN5, LY86, FGA, LGALS3, ZFPM2, HSP90B1, ZMYND12, CCDC54, BPGM, IL15, DOCK11, CD8A, TUBB, ANGPT2, CD40, NCF2, ID3, GORASP2, SLC5A12, PSME2, SCPEP1, PTTG1, NDUFA9, MUC15, IQUB, CHGB, C1QB, CLCNKB, CASP7, COL3A1, NDRG2, TPSB2, CD160, FKBP1A, ATP5PF, TRIM15, CXCL6, PABPC1, AHNAK, HNRNPA1, ZFP42, CMA1, FKBP10, PARP12, ST14, ANTXR2, CDCA3, UBA7, CHGA, AJUBA, ANTXR1, YPEL4, H3C11, ELK3, FXYD4, CDH16, IPCEF1, HCK, LYAR, TCP1, IFIT1, HOXD13, SLC44A4, PDC, PRDX3, RSPH4A, SH3BGRL3, NKD1, NFKB1, NDUFB5, GET3, NDRG1, GRHL1, RPL10, STC2, HOXA11, TNNI2, NBL1, SERPINH1, PGR, TOMM70, CALHM6, FASLG, EPCAM, PALD1, ANKRD44, TM4SF5, ATP5F1C, PTPRB, ACTC1, DISP2, GPRASP3, TGFB3, RHD, RETREG2, TSPAN10, WDR45, TPT1, RPS15A, TLR3, GBP4, HSPA8, CCDC81, IFIT2, CIITA, SAA4, NDUFA11, ESR1, AEBP1, RCN1, ABRA, LARGE2, FADS1, RD3, SDC2, SLC25A20, ALDOA, MYH1, RPN1, SLC25A3, FLNC, BPIFA2, TTC29, CFH, HOXB5, ATOX1, CAPNS1, KLHL40, SLC5A10, CDH17, TSPO2, CRMP1, DYNLRB2, ATP5F1A, SLC25A39, KRT16, PDLIM5, FGD5, MYO1B, DLD, CLEC4E, MBOAT2, TRIB3, VEGFA, ADCY4, SACK1H, ASNS, PGAM2, MB, CXCL13, IER2, ERRFI1, TTR, PSAT1, NOTCH4, HAAO, CD6, MSMO1, MCM2, PIM3, PPP1R14A, DPH2, UQCR10, C16orf54, ACOT9, CD53, PIR, CLMP, CAVIN3, PSMD6, LGALS4, ARRB2, LTA, PKP2, IL1B, GMFG, H3C12, SSR2, GIMAP4, GNB2, TNNC2, CLDN4, IFITM3, MYH11, MVK, IFI44L, OVOL1, NUCB2, KLF6, RPL23, PLCG2, PLK3, PILRA, COL17A1, TSNAXIP1, SP5, PRR18, H2AC25, CTSB, BTN1A1, ACTG2, ACSL3, TRPM1, CSF3, PPY, GIMAP8, ECI2, VSIR, PALMD, TWIST2, EGR3, CFAP91, CAPSL, HNRNPU, RDH11, CDX1, HSPB7, HAGH, KRT85, ACVR1C, BOD1L1, CTRL, RPL37A, S100A10, FOS, SEC61B, ST8SIA3, SGK1, GRB7, GNAT1, RGS13, COX5A, HNRNPDL, HOXD11, ANKRD33, NODAL, MLPH, TMEM174, MICOS13, GPR143, TMPRSS11D, HMGCS1, TUBB6, C1QTNF7, FZD4, FKBP7, HOXC4, GMPPB, CDK1, MIMS2, KRT18, PRTN3, SRSF7, NPHS2, EEF1B2, MRPS7, PSMD13, KRT79, SBSN, FIS1, LRGUK, CPA3, PGAM1, ELANE, LDHA, NR4A1, NQO1, CD177, CLDN3, PSMC1, KRTAP2-1, KRT71, RHAG, GABRG1, PGK2, BLK, SUCLG1, FCER2, STT3A, GZMH, MTHFD1L, CELA2A, CTSW, PLP2, LTF, B9D1, PSAP, SYT4, PPP1R36, ETV4, HSPH1, RAMP2, S100A8, DHCR7, ATP6V0B, SYNPO2, BAIAP2L1, CD69, LAD1, KRT5, VIM, MVP, FDPS, MYOM2, TRIM21, KRTAP17-1, RASIP1, MS4A6A, FBL, CCR9, SERPINB7, CD28, TRAM1, CDC6, DOK3, PSMD2, IL1R2, HLA-E, CCT2, URB2, C5AR1, GPR84, HSPA1A, PADI4, RTP4, GCLM, SH3BGR, JDP2, HADH, KRTAP3-3, ANXA2, MEP1A, IQGAP3, TREML1, GALNTL5, HSD3B2, ELF3, SLC34A1, GADD45A, RPSA, APEX1, EHD1, MYOT, PRSS23, MAG, HOXD4, MUC13, TUBA3C, GRHL3, HLA-DOB, CFAP97D1, TYR, DOCK8, NAPA, GRAP2, CACNB1, PRSS8, TEAD1, SLC14A1, SFN, JUN, GPSM3, KRTAP3-1, SEC14L5, STAB1, MXRA8, PSTPIP1, DPYSL3, NTF4, SRSF10, CHCHD2, DOK2, BLNK, HGFAC, SLIT2, KIRREL1, FKBP2, MYCBPAP, ANXA5, CAPG, DDRGK1, LAT2, APOC3, KRT78, TPI1, MAP7D2, KLK8, EDEM2, ATP5MC2, KRT10, RPS27, STAR, SMTNL2, S100A11, FABP3, ITGA2B, HSPA12B, HNRNPA0, PGK1, SCN7A, AQP7, TAPBPL, HOXD8, MYBPC1, SHC4, PCSK1, GJA4, REG3G, CD109, TKT, VDAC2, FXYD1, BEX1, RIPK2, ZNF354B, TCHH, CEBPD, IRAK1BP1, MEP1B, EIF4EBP1, SLIT3, CYP4F22, TECRL, TJP3, DPPA2, CD79B, NDUFS1, HPX, NOL8, SLC17A2, VTN, ARPC5, SNRPG, RAN, TCEAL8, CUZD1, LAMTOR4, TRIM5, RND1, LSS, CYP21A2, NDUFB8, PGLYRP1, PSMB10, NR2F1, CPN2, DES, RPL4, ZSCAN10, CEBPZ, IL2RG, GABRB1, ATP5MF, KRT1, FASN, WDR74, COX6A1, TARS1, HLA-B, LDB2, C8A, PPIC, PFAS, TNIP2, GLB1, SPCS3, PCDHB5, SLC25A31, COL5A3, IAPP, TRPV2, FAM229B, GNB3, KRTAP19-1, PHLDA1, ICAM4, TSPO, PHF21B, SFTPB, PDE6G, LRRC19, CSRNP1, SULT2B1, CD22, HBE1, H3C8, HOXC6, ODAD4, GIMAP6, PPL, ARMC3, KRTAP2-4, EMILIN1, COL6A1, ATP6V0D1, SCRG1, CRTAM, ARPP21, ADAP2, CD5, CYP51A1, IRF8, FAM107A, RAP1B, B3GNT9, TMEM100, PRM2, ALOX12B, NAA15, NDUFA13, DGAT2, TNFRSF12A, TCOF1, LAMB1, PLA2G1B, CXCL9, SLC22A6, BEX2, GSDMD, PYGM, CAMP, INPP5D, RBMS1, MCM7, FAT2, RPS8, CAPN2, CAVIN2, CLCA1, ZBTB16, CAVIN1, GUCY2C, TAGLN2, GPI, GPX8, DAPL1, IL2RA, CYP2C19, SLCO4C1, IGFBPL1, RPS10, ZC3H12A, TMEM72, PSMA1, GPA33, EGFL7, TRAM2, GEM, LYL1, MYBPC2, FLG, CYP1A2, HOXA2, EIF2S2, SLC13A3, NFKBIB, GMPPA, ARHGEF16, PIERCE1, ETFDH, UBL5, ATP6V0C, PCDHB13, PRR15L, DHX33, PPFIA2, C1QTNF2, MACROH2A2, MUC1, RCN3, IARS1, TNFRSF17, MPZL3, MPHOSPH10, DDIT3, GAR1, HYOU1, SACK1F, HOXA10, HSPA5, KRTAP4-3, MTFR2, RIGI, CX3CR1, DNAJB13, DUSP2, FZD1, DTX1, MAP3K14, ADAMTS5, EPX, SAMSN1, C1R, MEIG1, HAS2, GAS1, PYCR1, NDUFB11, GATA1, KRT80, ACTA1, TREX2, PTPN14, CYP11A1, ARHGEF6, SLA, ACE2, HEBP1, YAP1, FOLR2, PPIB, ANGPTL3, RBP3, FEN1, AFAP1L1, CLIC1, PCDHB7, HOXD1, XIRP1, CCNL1, ABCE1, TRAF1, TNFRSF1A, PRG2, SLC25A37, MYDGF, RASSF7, FADS2, SOX7, H3C7, PDE6A, SPA17, SCARF1, THEMIS2, SKAP1, PCDHB16, CALML5, ATP5PB, CYSRT1, COL1A1, HSP90AA1, EREG, INSIG1, OLIG2, MBP, ARHGDIB, GHRL, COL5A1, SRXN1, IFI35, FERMT2, DHX30, TRA2B, INA, CD72, PDE6H, RIPK4, CACYBP, SHANK3, FAM151A, SCG2, CLDN7, FTH1, NHSL3, P3H1, FHL1, EBF1, SELENOM, ARC, CARS1, EGLN3, KLHL6, FTCD, ADAM12, UCK2, CALCRL, NUP85, NDUFA3, CHAC1, DUSP4, CIMIP4, MOBP, PRKCB, ACTN3, ID1, BSPRY, NEXN, TAGLN3, SH2D2A, PTGFRN, COX17, SST, AIF1, SPRY4, AICDA, SPRY2, APLNR, H3C1, C1QC, KRT20, SLC2A1, CA1, PLPP3, C1orf210, EIF3J, ADIPOQ, MKI67, MMRN2, SLC2A10, GREM1, CLEC1A, RBMS2, MYH4, CERCAM, FPR1, GRN, MYCT1, RAP1A, KRT31, CP, SERPINA10, PSMA6, CFAP45, TUBB1, SAMD9L, MDH1, HMGCR, PHB1, RBP2, C12orf57, TMCC2, KRT33A, LGALS1, APOC4, GTSE1, ART4, DNAI3, ENTPD1, NR1I3, HOXA4, OLIG1, ERH, NPM1, TNS4, G6PD, LTBP1, LGI3, MAP3K8, CAPZA2, MAFF, IRF4, CSRP3, DOCK10, AMBP, AKAP4, YPEL3, PSMC5, MYH7, CDHR2, HIC1, MMP2, RPL13A, TIMP4, GPR87, SERPINI2, PODXL, ANXA1, TMEM40, DNAJA1, RBM20, NTSR2, HNRNPM, GPD1, MYOF, RPL24, ERG, PRPF8, CD8B, RPL19, CD36, ZNFX1, LRPPRC, PARVA, BATF, MICOS10, TXNDC11, KLF10, ETV5, HIGD1B, SHKBP1, ANXA10, ICAM2, PYCARD, PPP1CA, XK, APOA5, CFAP300, TNFRSF4, IL13, LMO2, NAP1L1, MIF, GJB3, OASL, KCNV2, SLC1A4, GUCA2B, ARID5A, PLCZ1, ILDR1, GNG11, MAP4K1, RESF1, MOB4, CXCL3, ROMO1, AQP4, FN1, C8B, HOXD3, SC5D, PIM1, SRL, ACVRL1, NAGLU, APOH, DCT, VCAN, ARMCX1, RAB17, F2, BMS1, TMOD4, ZFP36, STXBP2, ADAR, RSAD2, CACNG1, FAT1, LAMC2, ACAP1, PIF1, ITGA1, PER1, CD93, NDUFA2, GNAZ, TK1, BIRC3, XCL1, DNAI1, EDNRA, AP1M2, RPL6, RPN2, CAMK4, MYBPH, UQCRC1, HM13, TNNI1, CTXN1, TNS2, PECAM1, TCEAL1, SDF2L1, SPDEF, CFD, AXIN2, CAVIN4, PNLIPRP2, MCEMP1, CD79A, CH25H, KRT34, MYPN, TAP1, SIL1, DHCR24, TNNT3, ASPN, SREBF2, CXCR4, CTRB2, LCN2, PDIA6, MZB1, GJC1, NANS, MMP14, TNFRSF9, KRT77, RUVBL1, SLC38A3, HOXA3, KLRK1, PLEK2, ATP1A2, SFPQ, CMTM3, RANBP10, CST5, H3C6, BEX3, MYL11, SLC18A2, AMOTL2, TPP1, PER3, EOMES, TXLNB, SCG3, CD74, HOXB2, GP5, PNLIP, EXO1, ERAP1, RASGRP2, SLC35B1, TYRP1, TALDO1, TINAG, GOT1, RPS25, COXFA4L2, CSPG4, NFIL3, PFDN5, LRPAP1, LALBA, DHX58, TNFSF10, SOX18, UQCR11, GPR85, CREG1, CLDN18, EGR2, CFL1, KCNJ8, SURF4, TXK, PTGER4, IRAG1, TEX12, EPB41L5, COX8A, DBH, ESF1, MYL1, ACTN2, JUNB, MCM10, TOX, REG1B, RAG2, RELB, GP1BA, FTL, PPIG, ATP4A, ICAM1, ARSA, TDRD7, MAP7, CDH1, C3, CFAP69, TP63, KCNJ1, NFKBIA, PSPH, MRPL12, CGN, TBC1D10C, CYYR1, MAGED2, TRIM54, CXCL10, AR, TNP1, BST2, EGR1, SCP2D1, COL7A1, NDUFV2, SHOX2, HJV, RPL7, LAMC1, BHLHE40, ARL6, PRSS1, HSPG2, DPPA5, TULP1, ZC3HAV1, UBASH3A, SCEL, AGR2, JCHAIN, PPP1R15A, NOLC1, HOXB6, PSMA4, RPS26, TAP2, SLURP1, ALOX5AP, SFTPC, NLRP3, SMYD1, TRIM14, CRB3, SLC5A2, MVD, CD247, PMEL, VPREB1, SCGB3A1, PARD6B, MANF, YARS1, DDX60, CXCR2, ACACA, TIE1, CELA3B, RCVRN, HHEX, ESAM, PRB1, FAT4, IMPG1, CALML3, OSTC, ANGPTL8, HOXB3, GLRX5, FPR2, NOP56, PTGS2, ZBP1, MS4A7, LRRC66, SLC22A12, NOP2, HOXA7, TEKT1, CIMAP3, TCAP, MLF2, TNF, HECW2, DENND1C, MLANA, CABP5, SEC23B, TRIM28, PDK4, GFI1, MRAP, GMIP, KLHL41, SLC7A1, CFAP53, ECSCR, KHDRBS1, VWF, LMOD1, RPGRIP1, CHP2, IRF1, FAM216B, TRIM31, APOA2, RPS21, ZNF354A, KDR, MOG, PTK7, CAD, SPINT1, CYP17A1, SPRR3, PINK1, PCDH18, PDIA5, RHCE, NDUFB3, PCDHB11, SREBF1, C1S, CCN4, H2BC5, ANXA13, ASZ1, CCT4, LAMB3, IL40, KLF1, SEPTIN1, SDHA, ENPP2, CBLC, BPIFB1, THBS2, DBN1, CCR2, S100B, KLF4, HOXB9, ATF3, DUSP6, CPB2, KRTAP4-11, MARCHF2, CA6, INS, S100A9, LPXN, EIF5B, SLC34A2, TNFAIP3, MARVELD3, CXCR6, GIMAP5, CPB1, BCL11B, GPR174, FCER1A, TRIP6, EIF3B, LGALS3BP, C9, RSPH1, FDFT1, SLC6A9, SESN2, UQCRC2, SNRPF, RFC5, PTPN6, CD248, F11R, SAXO2, TMPRSS2, CCT3, HOXA5, IL23A, AQP2, HOOK1, ATP5F1B, ITK, MMP10, SMIM5, RPS9, HLA-G, HERPUD1, ACTR3, STMN2, HOXD10, EPB42, RYR1, ACSL5, ITGB3, KRT35, GPRC5D, PCDHB15, KCNMB1, NSDHL, REEP4, CENPM, LIF, CPA2, DKC1, NRBP1, CCT8, PCDHB3, FANCA, H2BC12, DDI1, SERPINA3, DDX1, ACAT1, MT3, TNFAIP2, KIF26A, HSPD1, KLKB1, HERC6, ACAT2, PPP2R1A, MAGOH, UPF3B, FAXC, PRRX1, IFIH1, LRRC59, H2BC11, CKMT2, RPS6, ARMCX2, KLRG1, PGM5, TIPARP, SNRPD1, PDIA4, ACKR3, CRP, AARS1, MS4A3, SNCA, SLC7A13, CPA1, DRC2, RBMS3, TIMD4, IFT56, PSMB9, EIF3M, SRSF2, RHOG, APOBEC2, RPLP0, GRHL2, TMPRSS11E, CYBB, HPD, GABRA2, NMI, CYBA, LRRC2, EIF3H, SQLE, MRPL51, UNC45B, CSN2, SELP, HSD17B7, CXCR3, LCK, IL18RAP, P2RY12, NFKB2, MYH8, AP2M1, PDCD10, CNP, IL1A, POU2AF1, ARMCX6, OLFM4, COX6A2, MIOX, HEXA, AACS, VARS1, HUWE1, SFTPD, TEDC2, KLK12, CSN3, ROBO4, LPL, CYTIP, PBK, ITIH2, CTSS, MYH3, NALF1, MYH6, HOXC10, CLPS, PGC, EIF3E, IGFBP7, GZMK, GIMAP7, SLC39A12, GAP43, SHD, GAA, DIAPH3, DTX3L, RPTN, PCK2, RPL27, RPS2, SCGN, CFAP206, EHD2, TMEM140, STARD4, COLEC12, ARHGAP25, OAS3, ABCB11, ADAMTS12, ZNF879, APOBR, KRT17, HAPLN2, TRAT1, WDR19, KRTCAP3, DSG2, GNGT1, NRAP, HLA-DMB, PHGDH, RGS1, HSPE1, COL6A3, TNP2, UPF2, PPBP, SPRED1, IFT88, DNAJB2, FOSL2, TOP2A, NOP16, PLD3, ABCA13, NDUFA10, SPARC, KANK3, CCL22, GFAP, NRL, OPALIN, SH2D1A, PLA2G2D, OSM, COL15A1, OMG, SLC51B, RGS9BP, ETV1, UBXN10, TNIP1, BST1, ZMYND10, CDKN1A, MEX3A, KCNA3, CCT5, PLA2G4A, IFI44, SLC4A1, HP, SYCN, RRP9, RBM3, NDUFS6, MED12, HEPACAM, TUBB4B, HAO1, CEP126, HOXB4, NID1, SOX10, CCAR1, EPB41L4B, AOC1, ALDH1L2, KLRD1, ARPC4, GPR65, AMPD1, ITIH3, SYK, PLS3, HEMGN, UMOD, TGM3, NUDC, FABP4, CTHRC1, SMR3A, PGCKA1, FOSL1, KDF1, SELPLG, PCDHB12, EPHA2, NFE2, CHORDC1
Column: pone.0132039.s004.xlsx-Sheet1-Symbol
Caption: in the modules for SCS = 3 and SCS = 5 are shown in **S2**  The list of genes in detected clusters when SCS = 3.(XLSX)  Click here for additional data file

Paper: PMC4493118 (part 1 of 2)
